Paper: PMC6362991
Source: Rummagene, which extracts columns of genes from supplementary tables. Genes are given as human symbols even where the study used another organism, and not in the table's order.

Column: v1.xml-Table_3-Transporter
Genes (6): ABCB1, ABCC1, ABCC2, ABCG2, SLCO1B1, SLCO1B3
